Paper: PMC12067235
Source: Rummagene, which extracts columns of genes from supplementary tables. Genes are given as human symbols even where the study used another organism, and not in the table's order.

Column: pnas.2423134122.sapp.pdf-1-Target
Genes (6): CASP3 IL6 RIPK1 RIPK3 STAT1 STAT3
